Source: Rummagene, which extracts columns of genes from supplementary tables. Genes are given as human symbols even where the study used another organism, and not in the table's order.

Genes (19): SATL1 PAOX SRM HDAC6 AMD1 AZIN2 OAZ1 HDAC10 DHPS AGMAT OAZ2 SAT1 OAZ3 ODC1 AOC1 SAT2 SMS AZIN1 SMOX
Column: 41598_2025_8496_MOESM6_ESM.docx-0-PMRGs

Paper: PMC12223131
